Paper: PMC4748588
Source: Rummagene, which extracts columns of genes from supplementary tables. Genes are given as human symbols even where the study used another organism, and not in the table's order.

Column: 13058_2016_681_MOESM2_ESM.xlsx-Data_per_group-Unnamed_1; 13058_2016_681_MOESM2_ESM.xlsx-Data_per_sample-Unnamed_1
Genes (67): HES2 AP1S1 MIX23 H2AC19 SESN1 H4C3 METTL14 SLC39A6 MDC1 CEL IER5 TRIM22 RIDA SPATA18 GAS2L3 GPR87 PSTPIP2 PPM1D DDB2 TNFRSF10B IL18R1 STAG1 H2AC6 RAD51C EI24 AEN ACTA2 POLH FAS TMEM67 SMC2 PIDD1 GDF15 KITLG BTG2 TMEM183A INPP5D ARHGAP33 CDCA4 STOM H1-2 ARHGAP19 CABYR CYFIP2 DEPDC1B H2AC18 CLCC1 CDKN1A PSRC1 RRM2B KIF15 TM7SF2 SHC4 CD58 MTFP1 GPSM2 PLEKHF1 HYLS1 CDC25C HMGB2 BTG3 PHLDA3 BAX ZNF165 CCNG1 ANXA4 APOBEC3C
